Paper: PMC8139267
Gene lists read by software from the paper's tables and supplementary files (Rummagene). Names were converted to human gene symbols, whatever the organism studied; row order is not kept.

Column: peerj-09-11316-s002.xlsx-high_glucose_treatment-Gene_symbol
Caption: the normoglycemic control group (Fig. 2A, protein-dots above the reference line for p-value cut-off, **Table S2**)  Proteomic profiling of primary porcine RMG from pig eyesA total of 2,744 proteins quantified with 2 unique peptides were detected across in all treatment groups and replicates  Click here for additional data file
Genes (464): ABCB6 ABCD3 ABHD14B ABHD6 ACAA1 ACACA ACAD9 ACBD3 ACBD5 ACLY ACO2 ACOT7 ADAM9 ADD1 ADD3 AGPS AHCYL1 AHNAK AHSA1 AIF1 AIMP1 AIMP2 AK2 AKAP8L AKR7L ALDH16A1 ANK2 ANO6 ANTXR1 ANXA8 ARCN1 ARFGAP2 ARFGAP3 ARGLU1 ARHGAP18 ARHGAP25 ARL1 ARSD ASL ASNS ASPH ATP1A3 ATP1B1 ATP6V0D1 ATXN2 B3GAT3 BAG2 BLVRA C11orf68 CADM3 CAPG CAST CAT CAV1 CAVIN3 CBR3 CD47 CDC37 CDH6 CEND1 CHID1 CHORDC1 CKAP4 CLIC2 CLIP1 CLUH CNOT12 CNOT4 CNOT9 COL11A1 COL12A1 COL1A2 COL2A1 COL3A1 COL5A1 COL5A2 COLGALT1 COMMD9 COPE COPS7B COPZ1 COQ9 CORO1A CORO2B CORO7 CRBN CRYZ CS CSDE1 CSK CST3 CTHRC1 CYB5A CYP1B1 CYP51A1 DCDC2C DCLK1 DCPS DDX17 DDX21 DGKA DLAT DLST DNAJA4 DNAJB4 DNPEP DPP7 DST DTNA DYNC1LI1 ECE1 EDC3 EEF1A1 EEF1D EFNB2 EHD1 EHD3 EIF2AK2 EIF2S1 EIF3G EIF3H EIF3M EIF4A1 ENO3 ENPP5 EPHB2 EPHX1 EPS15L1 ERLIN2 ESYT1 F3 FAM169A FAM3C FCER1G FDFT1 FGF2 FKBP10 FKBP11 FKBP4 FKBP9 FLNB FLNC FN1 FNBP1 FNDC3B FOLR2 FUBP3 FUS GALK1 GALK2 GALNT1 GBA1 GBP1 GIT2 GJA1 GLDN GLMP GLS GMPR GNA13 GNAQ GOLGA5 GSK3B GSTM4 GSTP1 GSTT1 GUSB GYG1 HACL2 HDLBP HEXB HIBCH HIP1 HLA-DQB1 HLA-DRA HLA-DRB1 HNMT HNRNPA0 HNRNPA1 HNRNPA3 HNRNPAB HNRNPD HOOK3 HSD17B14 HSD17B4 HSP90AB1 HSP90B1 HSPA1B HSPA2 HSPA5 HSPA9 HSPG2 IDH1 IDI1 IFI44 IFI44L IGF2R IGFBP7 IKBKB IRF3 IST1 ITGA5 ITGA8 ITGAL ITGB1 ITGB2 JAG1 KALRN KARS1 KCTD12 KDSR KIF2A KLC4 KPNA1 LACTB2 LAP3 LARP1 LCMT1 LCP1 LDHA LGALS9B LIMD1 LMCD1 LNPEP LTBP1 LUZP1 LXN LYPLA2 LZTFL1 M6PR MACF1 MAOA MAP1B MAP2K1 MAP4 MAP7D1 MAPRE2 MAPRE3 MARCKSL1 MAT2B MDH2 MESD MGMT MIA3 MPC2 MSTN MT-ND4 MX1 MX2 MYG1 MYL9 MYO1F MYOF NCEH1 NCF2 NCK2 NCOA7 NDRG1 NDRG3 NDUFA10 NDUFA12 NECAP1 NIBAN2 NMI NOLC1 NOMO1 NONO NPC1 NPEPL1 NPL NPM3 NSFL1C NUCB1 NUCLEOLIN NUDC NUFIP2 NUP160 NUP98 OAS2 OSTF1 OXSR1 P4HA1 PABPC4 PADI2 PAFAH1B3 PAK2 PALMD PC PCCB PCNA PDAP1 PDIA3 PDIA4 PDLIM4 PECR PGAM1 PIP4K2B PITRM1 PKM PLD3 PLD4 PLEK PLOD1 PLOD2 PLOD3 PLPP1 PNKD POFUT2 POGLUT3 POLDIP3 POLR1C POLR2C POLR2E PPID PPOX PPP1CB PPP1CC PRPS1L1 PRPS2 PRRC2C PSMA1 PSMA2 PSMG1 PSMG3 PSPC1 PTGFRN PTGR2 PTK7 PTPRJ PTPRZ1 PTTG1IP PUF60 PXK PYCR2 PYGB PZP RAB11FIP1 RAB3GAP2 RAB6C RAB8B RCVRN REL RENBP RETREG2 RETSAT RHOG RIPOR1 RPL23A RPL24 RPL29 RPL34 RPL36 RPL38 RPS13 RPS3A RPS6 RRBP1 RRM1 SAR1A SARNP SCARB2 SCIN SDC2 SEC24D SEC61B SEPHS1 SERBP1 SERINC1 SET SETD3 SF1 SF3A1 SF3B3 SF3B4 SFRP2 SGTA SH3GLB1 SIRT2 SKIC3 SLC1A3 SLC25A20 SLC4A7 SMAP1 SMARCB1 SMC3 SMNDC1 SNRPA SNX1 SNX9 SORBS3 SORT1 SPECC1L SPP1 SPTAN1 SRM SRPRB SRRM2 SRSF1 SRSF11 SRSF2 SRSF5 SRSF6 SSR1 ST13 STAT1 STAT2 STAT3 STIM1 STIP1 STK39 STXBP3 SUB1 SUCLA2 SUCLG2 SYNCRIP TACSTD2 TANC1 TAP2 TAPBP TFPI2 TIAL1 TJP2 TM4SF1 TMED10 TMED9 TMEM106B TMEM120A TMEM221 TMEM256 TMPO TNS1 TOP2B TOR1AIP1 TPP2 TRIM25 TRMT5 TSC22D2 TUFM TWF2 TXNDC9 U2SURP UBE2J1 UBR4 UNC119B UNC93B1 UQCRQ USO1 VAC14 VCAM1 VPS29 VPS33A VPS41 VPS4A WARS1 WBP11 WDR91 WNK1 YTHDF2 YWHAB YWHAG ZC3HAV1 ZNF326 ZPR1 ZRANB2

Column: peerj-09-11316-s004.xlsx-glycolysis_inhibition-Gene_symbol
Caption: the normoglycemic control group (Fig. 2C, protein-dots above the reference line for p-value cut-off, **TableS4**)  Proteins significantly changed upon glycolysis inhibition treatment in porcine primary RMGIn the glycolysis inhibition treatment group, altogether 800 proteins exhibited significant changes in abundance levels compared to the normoglycemic control group. Thereof 240 proteins met the additional criterion of fold change cut-off  Click here for additional data file
Genes (796): ABCD3 ABCF2 ABHD10 ABHD12 ABHD14B ABHD6 ABRAXAS2 ACACA ACAD9 ACADS ACAT1 ACBD3 ACBD5 ACLY ACOT6 ACOT7 ACSF2 ACSS1 ACSS2 ACTN1 ACTN4 ACTR10 ACTR1B ADAM10 ADAM9 ADD1 ADD3 ADH5 AGPAT3 AHCYL1 AHCYL2 AHNAK AHSA1 AIF1 AIMP1 AIMP2 AIP AK2 AKR7L ALDH16A1 ALDH1A1 ALDH2 ALDH3A2 ANK2 ANKRD17 ANO6 ANPEP ANTXR1 ANXA1 ANXA8 APEH APLP2 APOE ARCN1 ARGLU1 ARHGAP12 ARHGDIB ARHGEF12 ARHGEF2 ARL1 ARL6IP5 ARL8B ARMC6 ARPC5 ARSA ARSD ASL ASNS ASPH ATIC ATP1A1 ATP1A3 ATP1B2 ATP2B1 ATP5MG ATP6V0D1 ATP6V1C1 ATP6V1E1 ATXN2 B3GAT3 BAG2 BCAR1 BCHE BCLAF1 BDH2 BLMH BLVRA BPHL BRIX1 BROX BSG BTF3 BZW1 BZW2 C11orf68 C1QB C4A CACNA2D1 CADM3 CAMK2D CAMLG CAND1 CANX CAPG CAPN1 CAPNS1 CASP3 CAST CAT CAV1 CAVIN3 CCAR2 CCDC6 CCDC93 CD276 CD47 CDC37 CDC42 CDC42EP4 CDC5L CDH6 CEND1 CERS2 CHID1 CHMP2A CIAPIN1 CIRBP CISD2 CKAP4 CKMT1A CLIC2 CLINT1 CLIP1 CLIP2 CLPTM1 CLUH CNOT12 CNOT4 COL11A1 COL12A1 COL16A1 COL1A2 COL2A1 COL3A1 COL5A1 COL5A2 COMMD10 COMMD9 COPE COPS2 COPS3 COPS4 COPS7B COPZ1 COQ9 CORO1A CORO2B COTL1 CP CPQ CPSF3 CRBN CRELD2 CRYZ CSDE1 CSK CSRP1 CST3 CTBP2 CTHRC1 CTSD CTSH CTSS CUL3 CYB5A CYB5R1 CYP1B1 CYP51A1 DAD1 DAG1 DBNL DCDC2C DCLK1 DCTN3 DDOST DDX17 DDX39B DECR1 DENR DGKA DHDH DHRS2 DHX9 DMD DNAJA4 DNAJC3 DNPEP DOCK7 DPP7 DPYSL2 DRG1 DST DUSP3 DYNC1I1 DYNC1LI1 EBNA1BP2 ECHDC1 ECI1 ECPAS EDC3 EEF1A1 EEF1D EEF1E1 EEF2 EFTUD2 EIF2AK2 EIF2S1 EIF3G EIF3H EIF4A1 EIF4G1 EIF4H EIF5 EIF5A EIPR1 ELAVL1 EMC4 EMC7 EML6 ENDOD1 ENO3 EPB41L3 EPHB2 EPHX1 EPS15 ERC1 ERLIN1 ERLIN2 ESYT1 EWSR1 EZR F3 FADS2 FAH FAM169A FARP2 FARSA FBLIM1 FBXL20 FBXO7 FCER1G FDFT1 FHL2 FHL3 FKBP10 FKBP4 FKBP5 FKBP9 FLNB FLNC FN1 FN3KRP FNDC3B FOLH1 FOLR2 FUS FUT8 G3BP1 G3BP2 G6PD GAA GALE GALK2 GALNT1 GBA1 GBE1 GDI1 GET3 GFM1 GGCX GIGYF2 GIPC1 GJA1 GLDN GLOD4 GLRX3 GLS GLUD1 GLUL GMDS GMPR GMPR2 GNA13 GNAQ GNL3 GNPDA2 GNS GOLIM4 GOT1 GPC1 GPC4 GPD1L GPX8 GRWD1 GSK3B GSR GSTA4 GSTM4 GSTP1 GSTT1 GTF2A1L GUSB GYG1 H1-0 H1-5 HACL2 HADHA HADHB HDLBP HEXA HIBCH HIP1 HLA-DRA HLA-DRB1 HMOX2 HMSD HNMT HNRNPA0 HNRNPA1 HNRNPA2B1 HNRNPA3 HNRNPAB HNRNPD HNRNPF HNRNPK HNRNPU HP1BP3 HSD11B1 HSD17B11 HSD17B14 HSD17B4 HSP90AB1 HSP90B1 HSPA1B HSPA5 HSPA9 HSPBP1 HSPD1 HSPG2 HTT HUWE1 HYOU1 IAH1 IBA57 ICAM1 IDH1 IDI1 IFI30 IFT25 IGF2R IGFBP7 INPP1 INTS3 IST1 ITGA5 ITGA8 ITGAL ITGAM ITGB1 ITIH3 IVD JAG1 JPT1 KALRN KARS1 KHDRBS1 KIF13B KIF1B KIF2A KIF5B KLC4 KPNA1 KPNA2 KYAT3 LACTB2 LANCL1 LAP3 LARP1 LARP4B LCMT1 LGMN LIMA1 LIMCH1 LIMD1 LMCD1 LNPEP LRP1 LRP5 LRRC47 LSS LTBP1 LUC7L LUC7L3 LUZP1 LYPLA2 M6PR MACF1 MAN2A2 MAOA MAP1B MAP2K1 MAP2K4 MAP4 MAP7D1 MAPK1 MAPK3 MAPRE2 MAPRE3 MARCKSL1 MAT2B MCM2 MDH1 MDH2 ME1 ME3 METAP1 MFGE8 MGMT MICALL1 MINPP1 MPC2 MPI MPP2 MRI1 MRTO4 MSI1 MT-ND4 MX1 MYG1 MYH9 MYL9 MYO1F MYO6 MYOF NACA NAP1L1 NAP1L5 NASP NAT1 NAXE NCK2 NCOA5 NCOA7 NDRG1 NDRG3 NDUFA12 NDUFA13 NDUFA9 NDUFB3 NDUFB4 NDUFB8 NDUFV3 NECAP2 NGLY1 NHP2 NIBAN2 NIFK NME2 NNT NOLC1 NOMO1 NPEPL1 NPEPPS NPL NPM3 NQO1 NQO2 NSDHL NT5C2 NUCB1 NUCLEOLIN NUDC NUFIP2 NUP210 OAS2 OPTN OSGEP OSTC OSTF1 OTUD7B P3H1 P4HA1 PABPC4 PAFAH1B1 PAFAH1B2 PAFAH1B3 PAK2 PALLD PALMD PARP1 PARVA PC PCBP2 PCNA PDAP1 PDIA3 PDIA4 PDIA6 PDLIM1 PDLIM4 PDXK PFKM PFKP PGAM1 PGD PGM1 PGM3 PHB1 PHGDH PHKG2 PIP4K2B PITHD1 PKD2 PLA2G4A PLBD2 PLCB1 PLCB3 PLCD1 PLD3 PLD4 PLGRKT PLOD1 PLOD2 PLOD3 PLPP1 PLXND1 PNKD PNKP POFUT2 POGLUT3 POLDIP2 POLR1C POLR2C POLR2E PON2 PPCS PPIB PPID PPM1G PPP1CB PPP1R12A PPP1R9B PPP2R1A PPP2R5E PPP6C PRCP PRKACB PRKAR1A PRMT1 PRNP PRPF19 PRPF40A PRPS1L1 PRPS2 PRPSAP1 PRRC2C PRXL2A PSAT1 PSMA1 PSMA2 PSMA3 PSMC5 PSMD1 PSMD11 PSMD14 PSMD5 PSMD6 PSMG1 PSMG3 PSPC1 PTGR2 PTK7 PTTG1IP PUF60 PUS7 PYCR2 PYGB PZP QKI RAB11FIP1 RAB32 RAB6B RAB8A RAB8B RABGAP1 RABGGTA RAI14 RAN RANBP2 RBM22 RBM3 RBM8A RCN3 RCVRN REL RENBP RETSAT RHOA RHOG RHOT1 RIPOR1 RPA2 RPL23 RPL23A RPL24 RPL27 RPL29 RPL34 RPL36 RPL38 RPN1 RPN2 RPS11 RPS13 RPS3A RPS6 RPS8 RPS9 RRAGC RRBP1 RRP9 RRS1 RSL1D1 RTN4 SARNP SAT2 SCCPDH SCFD2 SDC2 SDF4 SEC61B SELENBP1 SEPHS1 SERBP1 SERINC1 SERPINB1 SET SETD3 SF1 SF3A1 SF3B3 SFRP2 SFXN1 SH3BGR SH3GLB1 SIRT2 SKIC2 SKIC3 SLC12A4 SLC1A3 SLC1A5 SLC20A2 SLC25A1 SLC25A22 SLC30A1 SLC3A2 SLC44A2 SMAP1 SMARCB1 SNF8 SNRPA SNRPD2 SNX1 SNX27 SNX9 SON SORT1 SPAG7 SPARC SPATS2L SPCS1 SPP1 SPR SPTAN1 SPTB SRP72 SRPRA SRPRB SRRM2 SRSF1 SRSF10 SRSF11 SRSF2 SRSF5 SRSF6 SRSF7 SSR1 ST13 STAM2 STAT3 STAU1 STIM1 STK10 STK39 STT3A STXBP1 STXBP3 SUB1 SUCLG2 SYNCRIP SYNE1 TAGLN TBC1D17 TCOF1 TFRC TGM2 THBS1 THOP1 THUMPD1 TIAL1 TIMM44 TJP2 TKFC TM4SF1 TMED7 TMEM106B TMEM120A TMEM165 TMEM205 TMEM221 TMOD3 TMPO TNIK TNS1 TNS3 TOP2B TOR1AIP2 TPM1 TPM2 TPM3 TPM4 TRA2A TRA2B TRAPPC4 TRIM25 TRIO TRIOBP TRIP12 TRMT5 TSC2 TSC22D2 TSG101 TSN TSPO TUBA1C TUBB4A TUFM TXNDC9 U2SURP UBA1 UBP1 UBR4 UBXN4 UNC119B UPP1 UPRT UQCRFS1 UQCRQ USP7 VAPA VCAM1 VPS16 VPS29 VPS33A VPS36 VPS41 VPS4A VPS4B VPS51 WARS1 WASF2 WBP11 WDR3 WDR91 WLS XPO1 XPO5 YARS1 YBX1 YIF1B YTHDF2 YWHAB ZC3H15 ZC3HAV1 ZNF207 ZPR1
